Paper: PMC6805895 (part 3 of 3)
Gene lists read by software from the paper's tables and supplementary files (Rummagene). Names were converted to human gene symbols, whatever the organism studied; row order is not kept.

Column: 41467_2019_12270_MOESM6_ESM.xlsx-Sheet1-Unnamed_40
Caption: Inhibition of Tumor Recognition, Immune Suppression, Tumor Growth and Core Inhibition meta-modules (Figs. 1, **3**)  Supplementary Data 3
Genes (21): IL13RA2, STING1, EGLN2, LTA, PTPRC, PLD2, CXCR2, PPARG, IL6R, LAT, WNT7B, LY96, JUN, CXCL10, KMT2E, NGF, NFKBIB, ADCY4, CLEC4C, TNFRSF1A, RAC2

Column: 41467_2019_12270_MOESM6_ESM.xlsx-Sheet1-Unnamed_41
Caption: Inhibition of Tumor Recognition, Immune Suppression, Tumor Growth and Core Inhibition meta-modules (Figs. 1, **3**)  Supplementary Data 3
Genes (20): ULBP3, RAC1, MMP2, TNF, IL13RA1, CXCL16, KITLG, AP2B1, PAK1, HRAS, ELANE, H3-3B, NECTIN2, CTSS, LGALS9, KIT, CD14, MAP2K1, EGLN1, ADCY5

Column: 41467_2019_12270_MOESM6_ESM.xlsx-Sheet1-Unnamed_42
Caption: Inhibition of Tumor Recognition, Immune Suppression, Tumor Growth and Core Inhibition meta-modules (Figs. 1, **3**)  Supplementary Data 3
Genes (21): IL21, FASLG, KITLG, RAPGEF1, IL3RA, HLA-DQB1, CREBBP, C4B, H3-3A, IRF4, PRKAR1A, ADCY6, SOCS3, MAP2K2, RBCK1, MMP3, NFKBIA, CXCL12, ARPC3, ULBP1, KIR2DL3

Column: 41467_2019_12270_MOESM6_ESM.xlsx-Sheet1-Unnamed_43
Caption: Inhibition of Tumor Recognition, Immune Suppression, Tumor Growth and Core Inhibition meta-modules (Figs. 1, **3**)  Supplementary Data 3
Genes (20): IL13, NFATC1, PRKAB2, ADCY7, GAB2, CX3CL1, HLA-DQB2, PTPN2, SOCS1, LY75, KIT, ARPC2, MAPK3, SMAD2, PRF1, SLAMF7, CXCL8, CXCL16, IL2RG, PRKAR1B

Column: 41467_2019_12270_MOESM6_ESM.xlsx-Sheet1-Unnamed_44
Caption: Inhibition of Tumor Recognition, Immune Suppression, Tumor Growth and Core Inhibition meta-modules (Figs. 1, **3**)  Supplementary Data 3
Genes (21): CFL1, ID3, CSF3R, SOCS3, CD14, IL18, CSK, GNLY, MMP1, IL15RA, NFKBID, ADCY9, MAPK1, CCL17, IL10, LCK, RAB7B, NFATC2, PRKCE, SOCS1, PRKAR2B

Column: 41467_2019_12270_MOESM6_ESM.xlsx-Sheet1-Unnamed_45
Caption: Inhibition of Tumor Recognition, Immune Suppression, Tumor Growth and Core Inhibition meta-modules (Figs. 1, **3**)  Supplementary Data 3
Genes (20): NCR2, FUT4, CREBBP, TRADD, PAK1, RAB7A, CCL22, ID1, ADCY10, TRIP10, NFATC3, CXCL2, SLC16A3, PSMC6, NFKBIE, LGALS3, PRKAB1, MYLK2, SOCS2, TBL1X

Column: 41467_2019_12270_MOESM6_ESM.xlsx-Sheet1-Unnamed_46
Caption: Inhibition of Tumor Recognition, Immune Suppression, Tumor Growth and Core Inhibition meta-modules (Figs. 1, **3**)  Supplementary Data 3
Genes (20): NCR1, PDCD1LG2, SLC16A3, PLA2G2A, FN1, CTNNA1, PSMD5, PPARG, IRAK2, TUBGCP5, SLC16A7, TUBGCP4, HDAC1, CRK, H3C1, CXCL6, PSMD1, PSMB9, NFATC4, ANPEP

Column: 41467_2019_12270_MOESM6_ESM.xlsx-Sheet1-Unnamed_47
Caption: Inhibition of Tumor Recognition, Immune Suppression, Tumor Growth and Core Inhibition meta-modules (Figs. 1, **3**)  Supplementary Data 3
Genes (20): PSMD2, CTNNA2, HDAC3, PTPN11, MAPK12, H3C13, HCK, SLC16A8, TSC2, CX3CR1, MAF, TNFRSF1A, LGALS1, ARPC5, TUBB1, KIR2DL4, PLA2G4A, PSME2, CCR7, IL13

Column: 41467_2019_12270_MOESM6_ESM.xlsx-Sheet1-Unnamed_48
Caption: Inhibition of Tumor Recognition, Immune Suppression, Tumor Growth and Core Inhibition meta-modules (Figs. 1, **3**)  Supplementary Data 3
Genes (19): IGL, H3C14, HDAC2, ARPC4, EIF4E, S100A8, FLT1, PSMD3, CCL17, SMAD3, RILP, TBL1XR1, CSF1, KIR3DS1, PSMB7, TUBB2A, NFKBIB, MST1, TRAF2

Column: 41467_2019_12270_MOESM6_ESM.xlsx-Sheet1-Unnamed_49
Caption: Inhibition of Tumor Recognition, Immune Suppression, Tumor Growth and Core Inhibition meta-modules (Figs. 1, **3**)  Supplementary Data 3
Genes (19): BCL3, TUBGCP2, ENPP3, SLC16A7, PSMD4, CSF2, IGK, AKT1S1, CYBB, RIPK1, SLC3A2, HRAS, MKNK1, HDAC5, CCL18, SOCS3, ADCY4, H3C15, RHOB

Column: 41467_2019_12270_MOESM6_ESM.xlsx-Sheet1-Unnamed_50
Caption: Inhibition of Tumor Recognition, Immune Suppression, Tumor Growth and Core Inhibition meta-modules (Figs. 1, **3**)  Supplementary Data 3
Genes (17): TUBB4B, SMAD2, ADCY5, LGMN, MTOR, BIRC2, HDAC4, UBE2I, NFKBIA, CCL19, PSMD5, SLC16A8, PIK3R2, CSF3, IGH, LTB, TLR2

Column: 41467_2019_12270_MOESM6_ESM.xlsx-Sheet1-Unnamed_51
Caption: Inhibition of Tumor Recognition, Immune Suppression, Tumor Growth and Core Inhibition meta-modules (Figs. 1, **3**)  Supplementary Data 3
Genes (17): IL13RA2, CXCL6, ADCY6, LTA, CSF3, EPAS1, PSMD6, MYL12B, BIRC3, ITPR1, HDAC7, ITGAX, GAB2, IL6, TLR4, PSMD14, PIK3R1

Column: 41467_2019_12270_MOESM6_ESM.xlsx-Sheet1-Unnamed_52
Caption: Inhibition of Tumor Recognition, Immune Suppression, Tumor Growth and Core Inhibition meta-modules (Figs. 1, **3**)  Supplementary Data 3
Genes (15): IL13RA1, PSMD11, ITPR2, CHUK, CYBA, TRAF1, ADCY7, PSMD7, TUBGCP3, KIT, SLC16A1, HDAC6, NFKBID, EGLN1, CR1

Column: 41467_2019_12270_MOESM6_ESM.xlsx-Sheet1-Unnamed_53
Caption: Inhibition of Tumor Recognition, Immune Suppression, Tumor Growth and Core Inhibition meta-modules (Figs. 1, **3**)  Supplementary Data 3
Genes (16): HDAC11, PSMD10, GZMA, TNFRSF1B, ECSIT, PSMD8, IRF4, S1PR3, ITGAV, FASLG, HDAC8, INPP5D, NFKBIE, ITPR3, SOCS3, IL4

Column: 41467_2019_12270_MOESM6_ESM.xlsx-Sheet1-Unnamed_54
Caption: Inhibition of Tumor Recognition, Immune Suppression, Tumor Growth and Core Inhibition meta-modules (Figs. 1, **3**)  Supplementary Data 3
Genes (16): NFKBIZ, EIF4E, PRF1, PSMD9, ITGAM, IL2RG, IL3, ITGAL, ITGAV, CALM1, FLT3, TNF, ADCY1, HMOX1, HDAC10, GZMB

Column: 41467_2019_12270_MOESM6_ESM.xlsx-Sheet1-Unnamed_55
Caption: Inhibition of Tumor Recognition, Immune Suppression, Tumor Growth and Core Inhibition meta-modules (Figs. 1, **3**)  Supplementary Data 3
Genes (16): PSMD12, VEGFA, CXCL8, ACTB, CSF2RA, ARPC1B, CRK, BATF2, STAT6, PSMD10, ADCY2, CALM2, ITPR3, IL10, ITGAM, CFL1

Column: 41467_2019_12270_MOESM6_ESM.xlsx-Sheet1-Unnamed_56
Caption: Inhibition of Tumor Recognition, Immune Suppression, Tumor Growth and Core Inhibition meta-modules (Figs. 1, **3**)  Supplementary Data 3
Genes (15): PSMD11, CD274, RHOA, IFNA1, STAT4, NRL, PIP5K1A, PSMD13, BATF3, TRIP10, LCK, TSC2, CALM3, ARPC1A, CXCL8

Column: 41467_2019_12270_MOESM6_ESM.xlsx-Sheet1-Unnamed_57
Caption: Inhibition of Tumor Recognition, Immune Suppression, Tumor Growth and Core Inhibition meta-modules (Figs. 1, **3**)  Supplementary Data 3
Genes (14): STAT3, CD74, MST1, ITPR1, PTPN11, PSMD12, ACTA2, HDAC3, GZMH, NFKB1, SLC16A3, IFNA2, TUBGCP4, GAS6

Column: 41467_2019_12270_MOESM6_ESM.xlsx-Sheet1-Unnamed_58
Caption: Inhibition of Tumor Recognition, Immune Suppression, Tumor Growth and Core Inhibition meta-modules (Figs. 1, **3**)  Supplementary Data 3
Genes (13): FOSB, CD1D, IFNA4, INPP5D, AKT1S1, MYLK, PSMD13, ADCY3, IL13, BAG6, GZMM, BCAR1, STAT1

Column: 41467_2019_12270_MOESM6_ESM.xlsx-Sheet1-Unnamed_59
Caption: Inhibition of Tumor Recognition, Immune Suppression, Tumor Growth and Core Inhibition meta-modules (Figs. 1, **3**)  Supplementary Data 3
Genes (13): TUBB2A, HRAS, ACTA1, PRKAR2A, NCF1, PRKCQ, CSF1, GZMK, CALM3, SH2D1B, PSMD14, JDP2, IFNA5

Column: 41467_2019_12270_MOESM6_ESM.xlsx-Sheet1-Unnamed_60
Caption: Inhibition of Tumor Recognition, Immune Suppression, Tumor Growth and Core Inhibition meta-modules (Figs. 1, **3**)  Supplementary Data 3
Genes (14): TUBG1, ADCY9, DEPTOR, TUBGCP2, CD40LG, PSME1, RAP1A, TRADD, PIK3R2, PRKAR2B, IFNA6, CD1B, SLC16A7, SH2D1A

Column: 41467_2019_12270_MOESM6_ESM.xlsx-Sheet1-Unnamed_61
Caption: Inhibition of Tumor Recognition, Immune Suppression, Tumor Growth and Core Inhibition meta-modules (Figs. 1, **3**)  Supplementary Data 3
Genes (14): ADCY10, PIK3R1, WIPF1, IRF4, CSF3, PRKCQ, PSME2, IFNB1, TUBB4B, RHOA, VAV1, NCF4, CD1C, IFNA7

Column: 41467_2019_12270_MOESM6_ESM.xlsx-Sheet1-Unnamed_62
Caption: Inhibition of Tumor Recognition, Immune Suppression, Tumor Growth and Core Inhibition meta-modules (Figs. 1, **3**)  Supplementary Data 3
Genes (14): PSME3, IL6, CD1A, ACTC1, TUBB3, SH3BP2, IFNA8, CHUK, VAV3, CDC42, MYL12B, ABL1, PRKACG, IL12B

Column: 41467_2019_12270_MOESM6_ESM.xlsx-Sheet1-Unnamed_63
Caption: Inhibition of Tumor Recognition, Immune Suppression, Tumor Growth and Core Inhibition meta-modules (Figs. 1, **3**)  Supplementary Data 3
Genes (13): VAV2, IFNA10, TUBG2, IRAK2, MYO1E, HLA-C, PIAS1, KLRF1, ECSIT, MYL12A, SLC16A1, ARF6, PSME4

Column: 41467_2019_12270_MOESM6_ESM.xlsx-Sheet1-Unnamed_64
Caption: Inhibition of Tumor Recognition, Immune Suppression, Tumor Growth and Core Inhibition meta-modules (Figs. 1, **3**)  Supplementary Data 3
Genes (14): TSC1, CBL, FCER1G, PSMF1, PRKACA, HLA-B, IL4, GZMA, LAMP1, FLT3LG, NCOR1, ERAP1, EIF4E, IFNA13

Column: 41467_2019_12270_MOESM6_ESM.xlsx-Sheet1-Unnamed_65
Caption: Inhibition of Tumor Recognition, Immune Suppression, Tumor Growth and Core Inhibition meta-modules (Figs. 1, **3**)  Supplementary Data 3
Genes (14): FOSL1, HLA-A, IFNA14, CREBBP, MAF, ITPR3, TSC2, ARL8B, IL5, AP2M1, GZMM, PVR, GZMB, LTF

Column: 41467_2019_12270_MOESM6_ESM.xlsx-Sheet1-Unnamed_66
Caption: Inhibition of Tumor Recognition, Immune Suppression, Tumor Growth and Core Inhibition meta-modules (Figs. 1, **3**)  Supplementary Data 3
Genes (13): MKNK1, FOSL2, IL3, ARG1, HLA-G, CIITA, ACTB, IFNA16, CD74, FCER1A, IL18, BATF2, RHOA

Column: 41467_2019_12270_MOESM6_ESM.xlsx-Sheet1-Unnamed_67
Caption: Inhibition of Tumor Recognition, Immune Suppression, Tumor Growth and Core Inhibition meta-modules (Figs. 1, **3**)  Supplementary Data 3
Genes (13): ARG2, RAP1A, IFNA17, PPP3CA, DUSP1, IL2RA, TBK1, HLA-F, CD83, ITPR1, HLA-DMA, MYL6B, BATF3

Column: 41467_2019_12270_MOESM6_ESM.xlsx-Sheet1-Unnamed_68
Caption: Inhibition of Tumor Recognition, Immune Suppression, Tumor Growth and Core Inhibition meta-modules (Figs. 1, **3**)  Supplementary Data 3
Genes (13): ATF1, PPP3CB, IL2RB, MAPK14, HLA-E, EGLN2, HLA-DMB, IFNA21, BCAR1, VEGFA, GZMH, ACTR3, S1PR3

Column: 41467_2019_12270_MOESM6_ESM.xlsx-Sheet1-Unnamed_69
Caption: Inhibition of Tumor Recognition, Immune Suppression, Tumor Growth and Core Inhibition meta-modules (Figs. 1, **3**)  Supplementary Data 3
Genes (13): S1PR2, IFNB1, HLA-DOA, ACTR2, TGFB3, CALM3, PSMA2, IFNA8, ITPR2, MYLK, PPP3CC, IL15, SUMO3

Column: 41467_2019_12270_MOESM6_ESM.xlsx-Sheet1-Unnamed_70
Caption: Inhibition of Tumor Recognition, Immune Suppression, Tumor Growth and Core Inhibition meta-modules (Figs. 1, **3**)  Supplementary Data 3
Genes (14): KDM6B, KMT2E, PSMA3, TUBGCP6, ATF3, PPP3R1, IRF3, MAPK10, S1PR1, IL2RG, HLA-DOB, GZMK, TRAF3, IFNAR1

Column: 41467_2019_12270_MOESM6_ESM.xlsx-Sheet1-Unnamed_71
Caption: Inhibition of Tumor Recognition, Immune Suppression, Tumor Growth and Core Inhibition meta-modules (Figs. 1, **3**)  Supplementary Data 3
Genes (12): IRF1, PSMA1, IFNAR2, ATF2, IFNA2, MAPK11, WASL, IFNGR1, S1PR5, HLA-DPA1, FN1, TUBG1

Column: 41467_2019_12270_MOESM6_ESM.xlsx-Sheet1-Unnamed_72
Caption: Inhibition of Tumor Recognition, Immune Suppression, Tumor Growth and Core Inhibition meta-modules (Figs. 1, **3**)  Supplementary Data 3
Genes (12): IFNA1, PSMA6, CX3CR1, HLA-DPB1, IL2RB, WIPF1, S1PR4, REL, PRKAR1A, IFNGR2, PPP3R2, DEPTOR

Column: 41467_2019_12270_MOESM6_ESM.xlsx-Sheet1-Unnamed_73
Caption: Inhibition of Tumor Recognition, Immune Suppression, Tumor Growth and Core Inhibition meta-modules (Figs. 1, **3**)  Supplementary Data 3
Genes (12): MAOA, HLA-DQA1, MAPK13, PSMA7, S1PR1, PRKAR1B, RELA, ICAM3, IL21R, FLT3LG, RAC2, IRF5

Column: 41467_2019_12270_MOESM6_ESM.xlsx-Sheet1-Unnamed_74
Caption: Inhibition of Tumor Recognition, Immune Suppression, Tumor Growth and Core Inhibition meta-modules (Figs. 1, **3**)  Supplementary Data 3
Genes (11): S1PR2, HLX, HLA-DQA2, PSMA4, TNF, IRS2, ICAM2, AP2B1, FLT3, RAF1, IFNA7

Column: 41467_2019_12270_MOESM6_ESM.xlsx-Sheet1-Unnamed_75
Caption: Inhibition of Tumor Recognition, Immune Suppression, Tumor Growth and Core Inhibition meta-modules (Figs. 1, **3**)  Supplementary Data 3
Genes (11): HLA-DQB1, VAV1, TSC1, TIRAP, TBL1XR1, IL12RB2, PSMA5, S1PR3, ICAM1, LAMP1, IL15

Column: 41467_2019_12270_MOESM6_ESM.xlsx-Sheet1-Unnamed_76
Caption: Inhibition of Tumor Recognition, Immune Suppression, Tumor Growth and Core Inhibition meta-modules (Figs. 1, **3**)  Supplementary Data 3
Genes (12): IRAK1, HLA-DQB2, IFNA5, JDP2, C3, PSMA8, STAT5A, STAT4, ARPC1B, S1PR4, ARF6, IRF9

Column: 41467_2019_12270_MOESM6_ESM.xlsx-Sheet1-Unnamed_77
Caption: Inhibition of Tumor Recognition, Immune Suppression, Tumor Growth and Core Inhibition meta-modules (Figs. 1, **3**)  Supplementary Data 3
Genes (12): S1PR5, IL21, PIP5K1A, ADGRB1, TRAF6, JAK2, ID3, ACTB, MAPK3, HLA-DRA, IRF8, IFNA4

Column: 41467_2019_12270_MOESM6_ESM.xlsx-Sheet1-Unnamed_78
Caption: Inhibition of Tumor Recognition, Immune Suppression, Tumor Growth and Core Inhibition meta-modules (Figs. 1, **3**)  Supplementary Data 3
Genes (12): SOCS3, JAK3, ID1, HCST, STAT5B, MYL6B, CREBBP, MAPK1, CBL, P2RX7, HLA-DRB1, TAPBP

Column: 41467_2019_12270_MOESM6_ESM.xlsx-Sheet1-Unnamed_79
Caption: Inhibition of Tumor Recognition, Immune Suppression, Tumor Growth and Core Inhibition meta-modules (Figs. 1, **3**)  Supplementary Data 3
Genes (10): PRKACG, NFKB1, HLA-DOA, TRAF3, JAK1, HLA-DRB3, IL4, ACTR3, LRP1, IRAK3

Column: 41467_2019_12270_MOESM6_ESM.xlsx-Sheet1-Unnamed_80
Caption: Inhibition of Tumor Recognition, Immune Suppression, Tumor Growth and Core Inhibition meta-modules (Figs. 1, **3**)  Supplementary Data 3
Genes (11): TRAF2, ACTR2, VCAM1, CX3CL1, MAP3K7, IFNA21, CREBBP, HLA-DOB, MAPK8, HLA-DRB4, PIAS1

Column: 41467_2019_12270_MOESM6_ESM.xlsx-Sheet1-Unnamed_81
Caption: Inhibition of Tumor Recognition, Immune Suppression, Tumor Growth and Core Inhibition meta-modules (Figs. 1, **3**)  Supplementary Data 3
Genes (12): MKNK1, PSMB8, TUBGCP6, MAPK9, SOCS2, TAB2, MYD88, PRKACA, HMGB1, CRP, MERTK, HLA-DRB5

Column: 41467_2019_12270_MOESM6_ESM.xlsx-Sheet1-Unnamed_82
Caption: Inhibition of Tumor Recognition, Immune Suppression, Tumor Growth and Core Inhibition meta-modules (Figs. 1, **3**)  Supplementary Data 3
Genes (11): LRP1, RAB7B, STING1, RIPK1, HLA-DPA1, RAP1A, RNF31, RASSF5, WASL, PRKACB, BIRC3

Column: 41467_2019_12270_MOESM6_ESM.xlsx-Sheet1-Unnamed_83
Caption: Inhibition of Tumor Recognition, Immune Suppression, Tumor Growth and Core Inhibition meta-modules (Figs. 1, **3**)  Supplementary Data 3
Genes (11): BIRC2, TIMD4, JUNB, STAB2, RAB7A, SHARPIN, PLA2G2A, ERAP1, TNIP3, PSMB6, MAPK14

Column: 41467_2019_12270_MOESM6_ESM.xlsx-Sheet1-Unnamed_84
Caption: Inhibition of Tumor Recognition, Immune Suppression, Tumor Growth and Core Inhibition meta-modules (Figs. 1, **3**)  Supplementary Data 3
Genes (10): IL12A, NFKBIA, MTOR, TIMD4, IFI30, PRKCD, PSMB9, RBCK1, PSMB5, ITPR2

Column: 41467_2019_12270_MOESM6_ESM.xlsx-Sheet1-Unnamed_85
Caption: Inhibition of Tumor Recognition, Immune Suppression, Tumor Growth and Core Inhibition meta-modules (Figs. 1, **3**)  Supplementary Data 3
Genes (11): IRAK3, HAVCR1, SLAMF7, NFKBIB, CTSS, RIPK1, PSME2, MAPK10, IL2RA, PSMB4, JUND

Column: 41467_2019_12270_MOESM6_ESM.xlsx-Sheet1-Unnamed_86
Caption: Inhibition of Tumor Recognition, Immune Suppression, Tumor Growth and Core Inhibition meta-modules (Figs. 1, **3**)  Supplementary Data 3
Genes (10): HSPA1A, CTNNB1, KLRD1, PSME3, NFKBIE, PROS1, MLST8, MAPK11, PSMB3, LGMN

Column: 41467_2019_12270_MOESM6_ESM.xlsx-Sheet1-Unnamed_87
Caption: Inhibition of Tumor Recognition, Immune Suppression, Tumor Growth and Core Inhibition meta-modules (Figs. 1, **3**)  Supplementary Data 3
Genes (8): RNF31, PSMB7, STAB2, GAS6, REL, CTSG, PSMB2, NFKB2

Column: 41467_2019_12270_MOESM6_ESM.xlsx-Sheet1-Unnamed_88
Caption: Inhibition of Tumor Recognition, Immune Suppression, Tumor Growth and Core Inhibition meta-modules (Figs. 1, **3**)  Supplementary Data 3
Genes (10): MERTK, PTPN2, MAPK13, RELB, PSMB1, CTSD, FCGR3A, RIPK1, ALOX15, IL18RAP

Column: 41467_2019_12270_MOESM6_ESM.xlsx-Sheet1-Unnamed_89
Caption: Inhibition of Tumor Recognition, Immune Suppression, Tumor Growth and Core Inhibition meta-modules (Figs. 1, **3**)  Supplementary Data 3
Genes (8): MICA, MAP3K14, SOS2, CD1A, PSMD9, FCGR3B, C1QA, RAF1

Column: 41467_2019_12270_MOESM6_ESM.xlsx-Sheet1-Unnamed_90
Caption: Inhibition of Tumor Recognition, Immune Suppression, Tumor Growth and Core Inhibition meta-modules (Figs. 1, **3**)  Supplementary Data 3
Genes (10): CD1B, TSC1, CD244, SOS1, CHUK, CEBPB, TRAF1, C1QB, PSME1, PSMD8

Column: 41467_2019_12270_MOESM6_ESM.xlsx-Sheet1-Unnamed_91
Caption: Inhibition of Tumor Recognition, Immune Suppression, Tumor Growth and Core Inhibition meta-modules (Figs. 1, **3**)  Supplementary Data 3
Genes (9): TRAF2, CD1C, PLCG2, CEBPA, SPI1, TNFRSF1B, ARL8B, NFKB2, C1QC

Column: 41467_2019_12270_MOESM6_ESM.xlsx-Sheet1-Unnamed_92
Caption: Inhibition of Tumor Recognition, Immune Suppression, Tumor Growth and Core Inhibition meta-modules (Figs. 1, **3**)  Supplementary Data 3
Genes (10): CD247, LGMN, PSMD4, C4B, PIP5K1A, NFKBID, TBK1, TRAF3, CD1D, CEBPD

Column: 41467_2019_12270_MOESM6_ESM.xlsx-Sheet1-Unnamed_93
Caption: Inhibition of Tumor Recognition, Immune Suppression, Tumor Growth and Core Inhibition meta-modules (Figs. 1, **3**)  Supplementary Data 3
Genes (9): ARF6, PSMD7, IL18R1, P2RX7, MAP3K8, CTSL, MAP2K1, C3, TNFRSF1A

Column: 41467_2019_12270_MOESM6_ESM.xlsx-Sheet1-Unnamed_94
Caption: Inhibition of Tumor Recognition, Immune Suppression, Tumor Growth and Core Inhibition meta-modules (Figs. 1, **3**)  Supplementary Data 3
Genes (9): TNF, NCF2, TNIP2, MBL2, MAPK3, IRS2, PSMD6, FCGR2A, PSMD14

Column: 41467_2019_12270_MOESM6_ESM.xlsx-Sheet1-Unnamed_95
Caption: Inhibition of Tumor Recognition, Immune Suppression, Tumor Growth and Core Inhibition meta-modules (Figs. 1, **3**)  Supplementary Data 3
Genes (9): PSMD1, KLF4, NCF4, HDAC8, IKBKB, CDC42, FCGR2C, MAPK1, FYN

Column: 41467_2019_12270_MOESM6_ESM.xlsx-Sheet1-Unnamed_96
Caption: Inhibition of Tumor Recognition, Immune Suppression, Tumor Growth and Core Inhibition meta-modules (Figs. 1, **3**)  Supplementary Data 3
Genes (10): SHARPIN, H3C2, IKBKG, PSMD3, ZAP70, CYBA, NFKB1, PSMD10, FCGR1A, LIMK1

Column: 41467_2019_12270_MOESM6_ESM.xlsx-Sheet1-Unnamed_97
Caption: Inhibition of Tumor Recognition, Immune Suppression, Tumor Growth and Core Inhibition meta-modules (Figs. 1, **3**)  Supplementary Data 3
Genes (7): CYBB, MAP2K3, MAPK8, ITGB1, ITGAV, PSMD2, H3C3

Column: 41467_2019_12270_MOESM6_ESM.xlsx-Sheet1-Unnamed_98
Caption: Inhibition of Tumor Recognition, Immune Suppression, Tumor Growth and Core Inhibition meta-modules (Figs. 1, **3**)  Supplementary Data 3
Genes (8): H3C1, NCF1, PSMD12, FCER1A, ARL14, MAP2K2, PRKCH, MAPK9

Column: 41467_2019_12270_MOESM6_ESM.xlsx-Sheet1-Unnamed_99
Caption: Inhibition of Tumor Recognition, Immune Suppression, Tumor Growth and Core Inhibition meta-modules (Figs. 1, **3**)  Supplementary Data 3
Genes (9): MAPK10, RASSF5, MBL2, PLCG1, H3C7, TNFSF4, HLA-DRA, KLRC3, PSMD13

Column: 41467_2019_12270_MOESM6_ESM.xlsx-Sheet1-Unnamed_100
Caption: Inhibition of Tumor Recognition, Immune Suppression, Tumor Growth and Core Inhibition meta-modules (Figs. 1, **3**)  Supplementary Data 3
Genes (8): FCAR, PLA2G2A, MAP2K4, CD14, H3C8, KLRC2, CD70, MAPK11

Column: 41467_2019_12270_MOESM6_ESM.xlsx-Sheet1-Unnamed_101
Caption: Inhibition of Tumor Recognition, Immune Suppression, Tumor Growth and Core Inhibition meta-modules (Figs. 1, **3**)  Supplementary Data 3
Genes (9): TNF, TNFSF9, H3C4, RPTOR, MAPK12, ITGB5, PSMC1, HCK, MTOR

Column: 41467_2019_12270_MOESM6_ESM.xlsx-Sheet1-Unnamed_102
Caption: Inhibition of Tumor Recognition, Immune Suppression, Tumor Growth and Core Inhibition meta-modules (Figs. 1, **3**)  Supplementary Data 3
Genes (8): FGR, PSMC2, RELB, CD48, MAPK13, RBCK1, ICOSLG, H3C6

Column: 41467_2019_12270_MOESM6_ESM.xlsx-Sheet1-Unnamed_103
Caption: Inhibition of Tumor Recognition, Immune Suppression, Tumor Growth and Core Inhibition meta-modules (Figs. 1, **3**)  Supplementary Data 3
Genes (8): PSMC3, MAPK14, MLST8, IL15RA, CD40, KMT2E, RAC2, H3C12

Column: 41467_2019_12270_MOESM6_ESM.xlsx-Sheet1-Unnamed_104
Caption: Inhibition of Tumor Recognition, Immune Suppression, Tumor Growth and Core Inhibition meta-modules (Figs. 1, **3**)  Supplementary Data 3
Genes (8): PRKCA, NFKB2, H3C10, CREBBP, TRAF6, CD40LG, PSMC4, ECSIT

Column: 41467_2019_12270_MOESM6_ESM.xlsx-Sheet1-Unnamed_105
Caption: Inhibition of Tumor Recognition, Immune Suppression, Tumor Growth and Core Inhibition meta-modules (Figs. 1, **3**)  Supplementary Data 3
Genes (8): MAP3K1, H3C11, PSMC5, RIPK1, CD80, RAC1, CD74, PRKCB

Column: 41467_2019_12270_MOESM6_ESM.xlsx-Sheet1-Unnamed_106
Caption: Inhibition of Tumor Recognition, Immune Suppression, Tumor Growth and Core Inhibition meta-modules (Figs. 1, **3**)  Supplementary Data 3
Genes (8): PRKCQ, MAP2K4, CSF2RB, SOS2, NCR3, PSMC6, CD86, CTNNA1

Column: 41467_2019_12270_MOESM6_ESM.xlsx-Sheet1-Unnamed_107
Caption: Inhibition of Tumor Recognition, Immune Suppression, Tumor Growth and Core Inhibition meta-modules (Figs. 1, **3**)  Supplementary Data 3
Genes (7): ITGB3, HDAC3, FCGR2C, PLA2G4A, CTNNA2, MAP2K3, SOS1

Column: 41467_2019_12270_MOESM6_ESM.xlsx-Sheet1-Unnamed_108
Caption: Inhibition of Tumor Recognition, Immune Suppression, Tumor Growth and Core Inhibition meta-modules (Figs. 1, **3**)  Supplementary Data 3
Genes (8): MAP2K2, CTNNA3, HDAC2, CIITA, GSK3A, PRKCG, TAB3, ITGB5

Column: 41467_2019_12270_MOESM6_ESM.xlsx-Sheet1-Unnamed_109
Caption: Inhibition of Tumor Recognition, Immune Suppression, Tumor Growth and Core Inhibition meta-modules (Figs. 1, **3**)  Supplementary Data 3
Genes (7): RAC1, TBL1X, ITGAV, FCGR2A, CD40LG, GSK3B, TAB2

Column: 41467_2019_12270_MOESM6_ESM.xlsx-Sheet1-Unnamed_110
Caption: Inhibition of Tumor Recognition, Immune Suppression, Tumor Growth and Core Inhibition meta-modules (Figs. 1, **3**)  Supplementary Data 3
Genes (8): RPTOR, PIP5K1A, ITGB3, HDAC4, ROCK1, NRL, PSME4, PRKCZ

Column: 41467_2019_12270_MOESM6_ESM.xlsx-Sheet1-Unnamed_111
Caption: Inhibition of Tumor Recognition, Immune Suppression, Tumor Growth and Core Inhibition meta-modules (Figs. 1, **3**)  Supplementary Data 3
Genes (8): P2RY2, ATF3, PDIA3, ITGB5, HDAC7, DEPTOR, MAP2K1, PDK1

Column: 41467_2019_12270_MOESM6_ESM.xlsx-Sheet1-Unnamed_112
Caption: Inhibition of Tumor Recognition, Immune Suppression, Tumor Growth and Core Inhibition meta-modules (Figs. 1, **3**)  Supplementary Data 3
Genes (8): LCP2, IRS2, HDAC6, ATF1, PSME3, MAP3K14, RHOB, AKT1S1

Column: 41467_2019_12270_MOESM6_ESM.xlsx-Sheet1-Unnamed_113
Caption: Inhibition of Tumor Recognition, Immune Suppression, Tumor Growth and Core Inhibition meta-modules (Figs. 1, **3**)  Supplementary Data 3
Genes (8): VAV3, ACTC1, PPP3CA, PSME1, BCL3, RAC1, TAB3, PRKCI

Column: 41467_2019_12270_MOESM6_ESM.xlsx-Sheet1-Unnamed_114
Caption: Inhibition of Tumor Recognition, Immune Suppression, Tumor Growth and Core Inhibition meta-modules (Figs. 1, **3**)  Supplementary Data 3
Genes (8): CYBB, CDC42, CREB1, RAC2, MYO1E, KLRK1, PPP3CB, ATF2

Column: 41467_2019_12270_MOESM6_ESM.xlsx-Sheet1-Unnamed_115
Caption: Inhibition of Tumor Recognition, Immune Suppression, Tumor Growth and Core Inhibition meta-modules (Figs. 1, **3**)  Supplementary Data 3
Genes (6): CYBA, ERAP1, CALR, AP2A1, VAV2, PPP3CC

Column: 41467_2019_12270_MOESM6_ESM.xlsx-Sheet1-Unnamed_117
Caption: Inhibition of Tumor Recognition, Immune Suppression, Tumor Growth and Core Inhibition meta-modules (Figs. 1, **3**)  Supplementary Data 3
Genes (5): PSMD11, HLA-DRB4, MAP2K3, HAVCR1, AP2B1

Column: 41467_2019_12270_MOESM6_ESM.xlsx-Sheet1-Unnamed_118
Caption: Inhibition of Tumor Recognition, Immune Suppression, Tumor Growth and Core Inhibition meta-modules (Figs. 1, **3**)  Supplementary Data 3
Genes (5): PLCG2, NFATC4, AP2M1, AP2A2, CSF2RA

Column: 41467_2019_12270_MOESM6_ESM.xlsx-Sheet1-Unnamed_119
Caption: Inhibition of Tumor Recognition, Immune Suppression, Tumor Growth and Core Inhibition meta-modules (Figs. 1, **3**)  Supplementary Data 3
Genes (5): RHOB, ARL14, PLCG1, NFAT5, CTSG

Column: 41467_2019_12270_MOESM6_ESM.xlsx-Sheet1-Unnamed_120
Caption: Inhibition of Tumor Recognition, Immune Suppression, Tumor Growth and Core Inhibition meta-modules (Figs. 1, **3**)  Supplementary Data 3
Genes (5): TAP1, FLT3, CALR, MAP2K4, IRF1

Column: 41467_2019_12270_MOESM6_ESM.xlsx-Sheet1-Unnamed_121
Caption: Inhibition of Tumor Recognition, Immune Suppression, Tumor Growth and Core Inhibition meta-modules (Figs. 1, **3**)  Supplementary Data 3
Genes (5): PPP3CA, IRF3, RPTOR, TAP2, STAT6

Column: 41467_2019_12270_MOESM6_ESM.xlsx-Sheet1-Unnamed_123
Caption: Inhibition of Tumor Recognition, Immune Suppression, Tumor Growth and Core Inhibition meta-modules (Figs. 1, **3**)  Supplementary Data 3
Genes (5): STAT3, PPP3CC, ETS1, IRF8, PDIA3

Column: 41467_2019_12270_MOESM6_ESM.xlsx-Sheet1-Unnamed_125
Caption: Inhibition of Tumor Recognition, Immune Suppression, Tumor Growth and Core Inhibition meta-modules (Figs. 1, **3**)  Supplementary Data 3
Genes (5): RAC2, HLA-DQA1, RAB7A, CIITA, ETS1

Column: 41467_2019_12270_MOESM6_ESM.xlsx-Sheet1-Unnamed_126
Caption: Inhibition of Tumor Recognition, Immune Suppression, Tumor Growth and Core Inhibition meta-modules (Figs. 1, **3**)  Supplementary Data 3
Genes (5): CD83, RAB7B, HLA-DQA2, SP1, TRAF6

Column: 41467_2019_12270_MOESM6_ESM.xlsx-Sheet1-Unnamed_129
Caption: Inhibition of Tumor Recognition, Immune Suppression, Tumor Growth and Core Inhibition meta-modules (Figs. 1, **3**)  Supplementary Data 3
Genes (5): HDAC1, IRF9, PLA2G4A, PPP3CA, TRADD
